Paper: PMC9856492
Gene lists read by software from the paper's tables and supplementary files (Rummagene). Names were converted to human gene symbols, whatever the organism studied; row order is not kept.

Column: jamanetwopen-e2245836-s002.xlsx-Table_S2-Unnamed_1
Caption: eTable 1. Results of MutSigCV Analysis of Somatic AlterationseTable 2. Double-Hit Events in HDGCeTable 3. Actionable Somatic SNVs in HDGC CohorteTable 4. Complete List of Whole-Exome Sequencing Data With Detailed InformationeTable 5. Variant Validation Results by Target SequencingeTable 6. Mapping Details Among ESCAT, OncoKB, CIViC, and CGI  Click here for additional data file
Genes (393): AACS, ABCA12, ABCA13, ACACA, ADAMTS13, ADAT3, ADSL, AGBL5, AGFG2, AHCTF1, AK7, AKAP3, AKAP6, AKR7A2, ALDH8A1, ALG2, ALOX12, AMIGO3, ANKK1, ANKRD10, ANKRD17, ANKS1A, ANKS1B, ANP32B, AOC2, AP1G2, APAF1, APBA1, ARFGAP1, ARHGAP11B, ARHGAP23, ARHGAP26, ARHGEF37, ARMC7, ART1, ASB6, ATAD5, ATG16L2, B3GALT5, BAIAP2L1, BHLHE41, BNC2, BRCA1, BRD8, BRWD3, BSN, C14orf132, C14orf93, C19orf38, C1orf167, C21orf140, C5, C6orf132, CACNA1D, CACNA1H, CALML5, CAMK2G, CAMKK1, CAMSAP2, CAMSAP3, CARD8, CAT, CBFA2T2, CBLN3, CBX4, CCDC158, CCDC39, CCDC62, CCDC85C, CCER2, CDH12, CDH16, CEBPA, CECR2, CELSR3, CEP170B, CEP350, CEP72, CFAP91, CHST2, CHUK, CIC, CLUH, CNOT3, COL1A1, CPNE1, CPO, CPT1C, CSNK1A1L, CSRNP3, CUZD1, CYP4Z1, DAAM2, DACT3, DAP3, DCDC1, DCUN1D3, DDX51, DDX60L, DEFB132, DENND4C, DHDH, DHX35, DMBT1, DNAH2, DNAH3, DOCK10, DUSP28, EBPL, ECSIT, EFHB, EID3, EPPK1, ERAP1, EXOC2, FAAP20, FAM186A, FAM194C, FANCA, FANCI, FBF1, FBXL13, FBXL8, FCN2, FGF22, FKBP5, FKTN, FLNC, FN1, FOCAD, FOXB2, FOXD4L5, FOXO6, FSTL1, GAK, GCNT3, GLYATL1, GNA11, GNB1L, GOLGA3, GOLGA4, GOLGA5, GOLGA6A, GOLGB1, GOT2, GPAT2, GPR150, GPR161, GPRC5C, GPS1, GRIN2D, GRM4, H3C8, HAPLN4, HCN2, HEATR6, HELZ2, HEYL, HGFAC, HOXB1, HS3ST3A1, HSPA9, HYAL1, IFT122, IFT140, IGSF10, IL17RA, ITPR3, JMJD7-PLA2G4B, KANK2, KANSL1, KCNH6, KCTD5, KIRREL2, KRTAP10-2, LAMA5, LARP4, LCT, LMTK3, LOXHD1, LRBA, LRCH1, LRIG2, LRIT2, LRPAP1, LRRC18, LRRC74B, LYPD4, MACF1, MAN1B1, MAN1C1, MAN2C1, MANBAL, MAP3K12, MAVS, MCM5, MED24, MEGF6, METTL16, MFSD8, MKX, MLKL, MMP8, MPP4, MRAS, MRGBP, MROH7, MUC16, MUC4, MYO1G, MYOF, NACAD, NAGK, NARF, NAV2, NCAPD2, NCAPG2, NCAPH2, NCKAP5L, NCOR1, NDUFAF1, NEK1, NISCH, NLRP9, NMT1, NPW, NPY5R, NRXN2, NUPR2, OLFML2A, OOSP2, OR10A3, OR10G9, OR10Z1, OR11H1, OR2A14, OR2A2, OR2T5, OR7D4, OR7G2, OR7G3, ORC5, OVGP1, OVOL3, PADI4, PAPPA, PCDHA11, PCSK1, PCSK2, PCSK9, PEG3, PGBD4, PHKB, PHKG1, PHRF1, PITRM1, PKD2, PKDREJ, PLA2R1, PLCH2, PLD4, PLEC, PLOD3, PLXNB2, POC1B, POLR3A, PPFIA1, PRDM15, PREX2, PRR23E, PRR5, PRSS53, PSMB11, PTTG1IP, QTRT2, RALGDS, RBAK, RCE1, REC114, RECQL5, RELN, RFFL, RGS11, RINT1, RNF150, RNF213, RTN4, RYR3, SACK1D, SAP130, SART3, SAXO5, SCFD2, SCNN1D, SEMA5B, SEMG1, SERPINA10, SERPINB13, SERPINF2, SETD3, SH3TC1, SHANK1, SHANK3, SHISA5, SHLD1, SIGLEC12, SIGLEC15, SLC12A1, SLC22A23, SLC22A24, SLC2A6, SLC38A12, SLC5A11, SLC6A2, SNAPC4, SNRPN, SNX8, SOCS4, SON, SORCS1, SP7, SPAG17, SPATA31A1, SPATA31A6, SPATA31A7, SPDYE5, SPG7, SPOPL, SPTA1, SRSF12, STARD9, SV2C, TBC1D19, TBKBP1, TBX1, TDRKH, TECPR2, TEP1, TGFBR3, TGIF2LX, TGM2, TGM6, TGM7, TIAM1, TIMM21, TMCO4, TMEM129, TMEM94, TNRC18, TOMM70, TOX4, TPRA1, TRANK1, TRIP11, TRPM2, TRPM4, TTC3, TTC34, TTLL7, TUBGCP5, TYK2, UBR4, UGT1A9, UMODL1, UNC5C, UROC1, USP24, VCX3B, VWA5A, VWC2, WASF2, WDFY3, WDR90, XIRP1, YIF1A, ZBED4, ZBP1, ZBTB21, ZC3H7A, ZFHX3, ZFPM1, ZNF226, ZNF234, ZNF385C, ZNF529, ZNF615, ZNF655, ZNF662, ZNF70, ZNF777, ZNFX1, ZSCAN20, ZSCAN5A

Column: jamanetwopen-e2245836-s002.xlsx-Table_S3-eTable_3_Actionable_Somatic_SNVs_in_HDGC_Cohort
Genes (72): ABL1, AKT2, ALK, ARID1A, ATM, ATR, BAP1, BCOR, BRAF, BRCA1, BRCA2, BRIP1, CCND1, CCND2, CCND3, CCNE1, CD274, CDK12, CDK4, CDK6, CDKN1B, CDKN2A, CDKN2C, EGFR, EPHA2, EPHA3, ERBB2, ERBB3, FANCA, FBXW7, FGFR1, FGFR2, FGFR3, FLCN, FLT3, GNA11, GNAS, IDH1, IDH2, KIT, KRAS, MAP2K1, MET, MSH3, MTOR, NF1, NFE2L2, NOTCH1, NTRK1, NTRK3, PBRM1, PIK3CA, PIK3R1, POLE, PTCH1, PTEN, PTPRD, RAD51B, RAD54L, RB1, RET, RNF43, SETD2, SMARCA4, SMARCB1, SMO, STK11, SUZ12, TP53, TSC1, TSC2, U2AF1

Column: jamanetwopen-e2245836-s002.xlsx-Table_S5-eTable_5_Variant_Validation_Results_by_Target_Sequencing
Genes (86): ABCA13, ACVR2A, ADGRV1, AJAP1, ALMS1, ANKS1A, ARID1A, BAP1, CA13, CACNA1H, CDH1, CDH12, CDH23, CELSR1, CMYA5, COL7A1, CROCC, CSMD1, CTNNB1, CUBN, DCHS1, DEK, DMRTA2, DNAH1, DNAH10, DNAH14, DNAH2, DNAH3, DNAH5, DNAH8, DNAH9, DNHD1, EGR2, ELF3, ERBB3, FAT1, FAT3, FAT4, FCGBP, FOXF2, FSIP2, HELZ2, HRCT1, HRNR, HYDIN, IGFN1, IGSF3, INTS1, KMT2C, LAMA3, LDLRAP1, LRTM3, MUC12, MUC4, MYH13, MYO15A, NDUFB1, NPR3, OR10H2, OTOP2, PCLO, PIEZO1, PIGR, PIK3CA, POLQ, PRKRA, PRUNE2, RHOA, RNF213, RP1L1, RUNX1, RYR1, SLC36A1, SPEN, SPRN, SPTBN5, SRP19, STAB1, STARD9, TGFBR2, TP53, WDR87, XIRP2, ZFHX3, ZNF469, ZNF486
